Paper: PMC8880741
Gene lists read by software from the paper's tables and supplementary files (Rummagene). Names were converted to human gene symbols, whatever the organism studied; row order is not kept.

Column: vaccines-10-00149.nxml--Comparisons_with_National_Stakeholders
Caption: study groups centered around a series of vaccine comparisons involving LORVs and hypothetical NGRVs (**Table 1**)  Comparisons Used in LMIC Stakeholder Interviews of LORVs vs. Hypothetical NGRVsC1C2C3C4C5C6C7
Genes (6): C2, C3, C4A, C5, C6, C7
